Paper: PMC9355530
Gene lists read by software from the paper's tables and supplementary files (Rummagene). Names were converted to human gene symbols, whatever the organism studied; row order is not kept.

Column: fmicb-13-945127.nxml--Environmental_factors
Caption: **Table 4**  Correlations Analysis between bacterial alpha-diversity and soil physicochemical propertiesAPAKSOMNNAMNAHNTNpHEC
Genes (5): ADK, AMN, GRHL3, NTS, QPCT
